Paper: PMC12720146
Gene lists read by software from the paper's tables and supplementary files (Rummagene). Names were converted to human gene symbols, whatever the organism studied; row order is not kept.

Column: 00618-2025.nxml-TABLE_4-Consensus_network_modules; 00618-2025.nxml-TABLE_5-Unnamed_0
Genes (7): C2, C3, C4A, C5, C6, C7, C9
